Paper: PMC7770550
Gene lists read by software from the paper's tables and supplementary files (Rummagene). Names were converted to human gene symbols, whatever the organism studied; row order is not kept.

Column: main.nxml--ATOMS_1
Caption: for B3LYP/6-31G (d, p). Experimental results together with the theoretical one are gathered in **Table 3**  Comparison of the experimental and calculated NMR valuesC1C2C3C4C5C6C7C8C9C10C11C12C13C14C15C16C17C18C19C20C21C22C23C24
Genes (13): BBS9, SUPT20H, NUCLEOLIN, C12orf57, C7, C4A, C2, TBL1XR1, PLAC8, C5, C9, C6, C3
